Source: Rummagene, which extracts columns of genes from supplementary tables. Genes are given as human symbols even where the study used another organism, and not in the table's order.

Genes (9): RPS16, RPS21, RPS19, RPS18, RPS20, RPS15, RPS17, RPS23, RPS24
Column: fpubh-12-1338677.nxml-Table_1-Sectors_1

Paper: PMC10986737
